Source: Rummagene, which extracts columns of genes from supplementary tables. Genes are given as human symbols even where the study used another organism, and not in the table's order.

Genes (17): GSTM2, GSTP1, GSTT2, GSTM4, GSTK1, GSTM3, LTC4S, MGST3, MGST1, ALOX5AP, GSTZ1, GSTM1, GSTM5, HPGDS, GSTT1, GSTO1, MGST2
Column: fonc-01-00039.nxml--Gene
Caption: Glutathione S-transferase (GST) isozymes were originally discovered in rat liver cytosol during the early **1**  Human GSTs and their biochemical propertiesGSTA1-1GSTA2-2GSTA3-3GSTA4-4GSTM1-1GSTM2-2GSTM3-3GSTM4-4GSTM5-5GSTP1-1GSTS1-1GSTT1-1GSTT2-2GSTZ1-1GSTO1-1GSTK1-1MGST1MGST2MGST3LTC4SFLAP

Genes (18): ALOX5AP, GSTM4, GSTM2, LTC4S, GSTA4, GSTM5, GSTA3, GSTM1, MGST1, GSTK1, GSTP1, GSTA2, MGST3, GSTM3, HPGDS, GSTZ1, GSTA1, MGST2
Column: fonc-01-00039.nxml--Protein

Paper: PMC3356086
